Source: Rummagene, which extracts columns of genes from supplementary tables. Genes are given as human symbols even where the study used another organism, and not in the table's order.

Genes (14): AGO2, CDHR1, CROCC, DENND2A, FGD5, HECTD4, JAG2, KLF14, LONP1, LRFN4, LRP1B, MYO10, SKOR2, TTC34
Column: 13287_2020_1931_MOESM4_ESM.docx-0-Table_S2_Precursor_proteins_involved_in_networks
Caption: in developmental disorders and inflammatory responses (Fig. 4a, b). More precisely, precursor proteins including Alpha-**2**  Additional file 4: Table S2. Precursor proteins involved in networks

Genes (21): ATN1, BAHCC1, COL8A1, DUSP10, GCN1, JAG2, KALRN, KMT2C, MATR3, MMRN1, MUC19, PDE4DIP, PIGR, RNF123, SCN11A, SCN8A, SNTB2, SPEG, TMOD2, TMPO, ZSWIM8
Column: 13287_2020_1931_MOESM4_ESM.docx-0-Table_S2_Precursor_proteins_involved_in_networks_1
Caption: in developmental disorders and inflammatory responses (Fig. 4a, b). More precisely, precursor proteins including Alpha-**2**  Additional file 4: Table S2. Precursor proteins involved in networks

Genes (18): ADGRV1, ADRA2A, AGO2, CEP192, DNAH5, DUSP10, EPAS1, FCHO1, KMT2C, LONP1, LRP1B, MYBPC1, NPC1L1, PGR, SCN11A, TNXB, TSC2, TTN
Column: 13287_2020_1931_MOESM6_ESM.docx-0-Table_S4_Protein_precursors_and_identified_peptides_related_to_respiratory_system_diseases_1
Caption: of their precursor proteins, with domains playing key roles in the biological functions [39, **4**]  Additional file 6: Table S4. Protein precursors and identified peptides related to respiratory system diseases

Genes (102): ADGRV1, ADRA2A, AGO2, AHNAK, ALOXE3, ANK2, APC2, ASTN2, ATN1, ATP8B3, BAHCC1, BIRC6, BSN, C1orf116, CDHR1, CEP192, CFAP54, CHAT, COL4A4, COL5A1, COL6A6, COL8A1, CRB2, CROCC, DENND2A, DNAH5, DUSP10, EPAS1, FCHO1, FGD5, FOXK2, GCN1, GRHL3, GRIPAP1, HEATR5B, HECTD4, IL17RC, INPP5D, IQCM, JAG2, KALRN, KDM3B, KLF14, KMT2C, LONP1, LRFN4, LRP1B, MAGEL2, MATR3, MMRN1, MON2, MPDZ, MPIG6B, MTR, MUC19, MXD3, MYBPC1, MYCBP2, MYO10, NPC1L1, PCLO, PDE4DIP, PGR, PIGG, PIGR, PKHD1L1, PODNL1, PRR36, PTGFR, PTPN23, RNF123, SCN11A, SCN8A, SEC16A, SFI1, SIX5, SKOR2, SLC2A4, SLC38A2, SLC4A4, SNTB2, SPEF2, SPEG, SPHK2, STIM1, SYNE1, SYNE2, TACC2, TET3, THRA, TMOD2, TMPO, TMPRSS13, TNXB, TSC2, TTC34, TTN, VCAN, VWCE, ZNF142, ZNF865, ZSWIM8
Column: 13287_2020_Article_1931.nxml--Gene
Caption: We verified the protein integrity of the hUC-MSC CM by silver staining (Fig. S**2**)  Differentially expressed peptides in hUC-MSC conditioned medium from preterm and term infantsPODNL1TTNALOXE3SPEGSIX5TSC2CDHR1MUC19ATN1SNTB2SCN8ACROCCTACC2KLF14SEC16ASPHK2ADGRV1HECTD4PDE4DIPFOXK2CRB2DENND2ACOL4A4PIGRAHNAKLONP1KMT2CMYCBP2PRR36ADRA2AMAGEL2GRIPAP1FCHO1EPAS1FGD5SARGZSWIM8SKOR2PCLOCHATSYNE2VCANGRHL3IQCMCOL5A1SFI1COL6A6DUSP10GCN1BIRC6CEP192DNAH5THRAHEATR5BATP8B3PGRTNXBCOL8A1SPEF2IL17RCDDX12PLRFN4MYO10VWCESLC38A2NPC1L1BSNAGO2ANK2APC2KALRNSYNE1TMPRSS13SLC2A4TMPOMXD3MMRN1TMOD2PIGGSLC26A10TET3INPP5DSLC4A4MTRMATR3MPDZCFAP54BAHCC1MYBPC1STIM1ZNF865KDM3BSCN11ARNF123MPIG6BPKHD1L1MON2PTPN23ZNF142PTGFRTTC34JAG2LRP1BASTN2

Genes (15): ADGRV1, ALOXE3, JAG2, MPDZ, MTR, MUC19, MYBPC1, MYO10, PTPN23, SLC2A4, SPEG, SPHK2, TACC2, TNXB, TTN
Column: 13287_2020_1931_MOESM5_ESM.docx-0-Table_S3_Differentially_peptides_located_in_functional_domain_based_on_Uniprot_database_1
Caption: functions of their precursor proteins, with domains playing key roles in the biological functions [**3**]  Additional file 5: Table S3. Differentially peptides located in functional domain based on Uniprot database

Genes (30): ADRA2A, AGO2, APC2, BIRC6, BSN, CROCC, DUSP10, EPAS1, GRHL3, IL17RC, INPP5D, JAG2, KALRN, KMT2C, LRP1B, MTR, MYO10, NPC1L1, PGR, PIGR, SCN11A, SCN8A, SLC2A4, SLC4A4, SPHK2, STIM1, SYNE1, THRA, TSC2, TTN
Column: 13287_2020_1931_MOESM3_ESM.docx-0-Table_S1_Putative_precursor_proteins_associated_with_diseases
Caption: in developmental disorders, and KMT2C, Solute carrier family 2 (SLC2A4), Electrogenic sodium bicarbonate cotransporter **1**  Additional file 3: Table S1. Putative precursor proteins associated with diseases

Paper: PMC7510303
